Paper: PMC6069873
Source: Rummagene, which extracts columns of genes from supplementary tables. Genes are given as human symbols even where the study used another organism, and not in the table's order.

Column: 12944_2018_831_MOESM1_ESM.xlsx-Table_S1a-Unnamed_2
Caption: SNPs from GIANT consortium as an IV for WHRadjBMI, 25 SNPs for WCadjBMI and 4**1**  Table S1a. WHRadjBMI loci achieving genome-wide significance (P < 5 × 10–8) in European women-specific meta-analyses. Table S1b. WCadjBMI loci achieving genome-wide significance (P < 5 × 10–8) in European women-specific meta-analyses. Table S1c. HIPadjBMI loci achieving genome-wide significance (P < 5 × 10–8) in European women-specific meta-analyses. (XLSX 22 kb)
Genes (28): ABCA1, ADAMTS9, BCL2, CCDC92, CMIP, CPEB4, DCST2, EYA2, FAM13A, GORAB, HMGA1, HOXC13, KCNJ2, LY86, LYPLAL1, MAP3K1, MSC, NFE2L3, NKX2-6, NMU, PEMT, PLXND1, PPARG, RSPO3, SFXN2, SNX10, VEGFA, ZNRF3

Column: 12944_2018_831_MOESM1_ESM.xlsx-Table_S1b-Unnamed_2
Genes (21): ADAMTS9, ADAMTSL3, BMP2, CABLES1, CPEB4, DNAH10, HMGA1, HOXC5, JAZF1, LEKR1, LYPLAL1, MAP3K1, MFAP2, MSC, NFE2L3, NT5DC2, RSPO3, SUFU, TSEN15, VEGFA, ZNRF3

Column: 12944_2018_831_MOESM1_ESM.xlsx-Table_S1c-Unnamed_2
Genes (36): ADAMTSL3, ADGRG6, ATP13A2, CABLES1, CDK6, CRADD, DLEU7, DNM3, DYM, EFEMP1, FNDC3B, GDF5, GNA12, GSDMC, HHIP, HMGXB4, IGF2BP3, JAZF1, KCNJ2, KLF14, KLHL31, LTBP1, LY86, MAB21L4, MACROD1, MTMR11, NFKBIA, OTUD4, PITPNM2, PLXND1, PPARG, PPM1A, PRKG2, PTCH1, RSPO3, ZBTB38
